Paper: PMC8527578
Source: Rummagene, which extracts columns of genes from supplementary tables. Genes are given as human symbols even where the study used another organism, and not in the table's order.

Column: mmc2.xlsx-S1b-Table_S1b_Top_5th_percentile_of_non-specific_co-purified_proteins_Related_to_Figure_1
Caption: mammalian expression vectors in frame with a promiscuous biotin ligase gene (TurboID) (Figure 1B; **Table S1**)  Table S1. SARS-CoV-2 proteins used in the proximity labeling experiments and top fifth percentile of non-specific co-purified proteins, related to Figure 1
Genes (672): TUBA1A RNF114 DDX18 H4C5 HAUS6 TBC1D23 H2BC11 HNRNPA2B1 RPL9 SSB ATP6V1A KRT9 KPNB1 EIF3H SUPT16H RUVBL1 AMOT IGF2BP1 ACTBL2 PTPN14 SPTAN1 ARF3 H2AC17 SF3A1 IP6K1 DOCK7 ELAVL1 H2BC5 TOMM70 ORC3 TUBB8 STUB1 RTCB MAGOHB BRCC3 PRDX6 PC RBBP6 RECQL PPP1R12A TUBB IFT172 RANBP2 HSPA5 PGK1 CHD3 MYH9 RPS23 H3C15 CAD PDCD5 TLN1 MRPS30 H2AC1 INPP5B ILF2 CHMP4B H3C13 NUMA1 PMS1 DDX1 CHORDC1 H2AC7 HNRNPF PRDX1 MTHFD2 DDX3Y FUBP1 RAB11B RPA1 SON AHNAK CSDE1 HSPA9 FKBP4 CHMP5 NUP160 ANKLE2 DSP TUBA8 STEEP1 NUP107 HNRNPU DDOST BUB3 C1orf198 GPATCH4 H2BC18 MCM4 ORC2 TWF1 CHD1L LIMD1 HK2 GPI ATP5F1B NUP155 H3C3 ACLY ENSA SNAP29 EPB41L2 HNRNPUL1 KHSRP RBM22 RPL13 DDX46 LRRC59 H3-4 PIK3C2A FKBP8 CLTC HSPA8 H4C9 RPL10A EIF4B RPSA DCTN2 SNX6 THRAP3 PSIP1 SNCB LTV1 H4C12 LBR H3-5 CAND1 NF2 AHNAK2 EPRS1 MTDH ADAR BEND3 ZNF629 DDX21 RPS3 PCBP3 GIGYF2 BUB1 TUBB2B TTF2 NSF TUBA1C PLS3 CFL1 HMMR TUBA3C H2AC8 SHMT2 RNF7 STIP1 ZNF281 MCCC1 HNRNPL SYAP1 RPS15A PDIA6 H2AC12 EEF1G DNTTIP2 PFN1 TRIP12 SNRNP200 GSTP1 RPN1 RNF214 SRP54 DDX39A WNK2 EPB41 RPS5 CHAMP1 TTK PRRC2A RPL10 H2AX UBA1 DDX39B H2AC11 ACTA2 CCT4 IK TAGLN2 CCT8 DYNC1H1 ACTG1 ZMAT2 ACTA1 SND1 SART1 TOP2A GTSE1 H3C14 TPI1 H2AC15 SYNRG IMPDH2 H1-4 SYNCRIP SC5D TCP1 H3C2 RAN DHX9 SAFB2 CALD1 SFPQ EIF4G1 TNPO1 ATP1A1 P4HB TRIM33 CBX3 STMN1 AAGAB ACACB COPB1 ACTG2 TMSB10 RNF2 RBM10 H2AC21 H4C11 TUBAL3 EIF5 SNW1 TARS1 VDAC3 EEF1A1 AHCYL1 EPS15L1 POLA1 H4C6 RPS13 ARCN1 RPL14 COPZ1 H2AC13 RPL27A RANGAP1 CCT6A H4C14 YTHDC2 RBM14 RPL23 GOLGA3 RPL24 DHX38 SH3PXD2B PIN4 CDC37L1 HELLS SLC16A1 STIM1 TUBB4B H4C8 ATP2A2 SUGP2 CALR IPO5 LDHB SLC25A4 H2BC13 DBNL HNRNPM KLC1 H2AC16 DES WDR36 MKI67 BCLAF1 CISD2 GCN1 RPS4X MTHFD1 HSP90AA1 PTPN12 NPM1 SAFB DPH5 RPL5 AKAP11 ZFP91 KIF11 LIMCH1 H2BC21 HNRNPH1 RPS6 UNC45A HMGB1 ASNS SBDS HSPA1L PCCA XRCC5 ACACA SERPINH1 PSMD6 MCM7 HNRNPA3 CRTC3 EDF1 ABHD14B RPS7 ATP5F1A PLK1 APBB1 KRT77 IRS4 EIF3I MAP1B HNRNPH2 CNOT12 MINK1 NOP58 RSL1D1 HSPA1A SRRM2 ESYT1 CDV3 H2AC25 KRT1 USP42 SNRPB PKM PPP1R35 SH3GL1 RBMX VIM DKC1 NAB1 PPA1 ACTR2 HNRNPAB L2HGDH GAPDH RCC1 DDX5 TRAP1 SNRPD2 HSP90AB1 ACTB ABCF1 RPL8 HEATR1 USP5 ARL15 ALDH18A1 PDIA3 TTC1 H1-3 ARF1 CEP43 PRRC2C RPLP2 ECT2 CCDC124 FNBP4 EMD JPT2 PPIB LRPPRC H2AC4 H2BC15 PAWR XRCC6 RPS3A PA2G4 PHB2 NONO RPL11 ZC3H11A CDCA5 H2BC1 FLNA EIF4A1 ZRANB2 CRYBG3 TRMT6 POTEF RPL7A CCT5 ARFIP1 TUBB6 DNM1L STAU2 DUT ZYX LIMA1 BRCA2 NUDT21 DHX15 BCOR EEF2 ZC3H15 HNRNPA1 HSPA6 ANKRD17 PABPC1 TMPO ACTC1 H2BC9 PYGL PRMT5 EEF1A2 PIK3R4 H3C6 H2BC17 DDX17 CSE1L H4C2 TACC2 LDHA PRKDC MCM6 NUP93 AFDN H2BC12 ARFGAP1 PRDX3 TUBA4A H2AC20 GRK2 CACYBP RPS10 TDP2 UBR4 TUBA3E BET1 H2BC26 SCNM1 SLC1A5 H1-2 KRT18 EIF3D NUP153 FASN ACIN1 VCP ZNF318 MAP7D3 PFAS CDC123 SMN1 EIF3K RBM17 H2AC6 SERBP1 EIF3B HSPA4 MACROH2A1 H3C7 ANXA6 KIAA0232 PAICS LUZP1 CANX PNP H4C16 GOT2 JPT1 GGA1 ZNF280C EIF3C NUDC AIFM1 NEK1 PAK2 RPL6 U2AF2 RPS16 SF3B1 HNRNPR KIAA1671 UBAP2L RPS14 KIF16B PARP1 LASP1 H2AJ H2AZ1 PINX1 H3C4 TRIR SEPTIN7 PSAT1 ZCCHC3 RPL4 H2AC18 SACK1B XIAP KRT8 H2BC3 CCT2 GTF2I CEP192 IARS1 GMPS RPS18 PCBP2 PCBP1 PSPC1 PSMD1 CCT7 TUBB4A VDAC2 AKR1B1 NOP14 NUP205 ZGRF1 MIF MAP4 SLC25A31 ZC3HAV1 CLINT1 EEF1D PRKAR2A FLNC RPL3 ILF3 COBLL1 MCM5 RPS20 H1-1 PAF1 VDAC1 H4C3 CD2AP PCNP GANAB ADD2 RPL12 GLO1 RPL15 NUCLEOLIN DSG2 H2AZ2 EZR ETF1 TRIM28 HSPD1 SNCA ZC3H14 TUBA3D DARS1 RPL21 HNRNPA0 MATR3 H4C4 ENO1 RUFY1 REPS1 SPAG9 HSPE1 ABCF2 H3C12 PRPF8 NISCH ANXA2 H3C11 H3C1 EIF5B SNX2 OAT MRPS31 UTP14A EXOSC2 MDH2 DDX6 RPL17 H3-3B H4C1 HNRNPD NOB1 H2AC19 MYBBP1A SLC25A6 H2AC14 CHD4 RAB11FIP1 PPP2R1A AKAP12 PIK3CB TCOF1 GTF3C1 MCM2 GLA CISD1 SLC25A3 CTNNA1 SEC22B NKRF ARHGAP35 PEBP1 PRPF19 VBP1 H3C8 CAPZB EIF4G2 HSP90B1 FLNB RPLP0 CCT3 SLC25A5 CCDC138 RPS8 RANBP1 KRT2 PRRC2B H3-3A RPL18 USP7 PHGDH KPNA2 GGA3 CTTN NUP98 DDX3X H3C10 SEPTIN9 HNRNPC NCOR2 COPG2 RACK1 U2SURP NOP56 NAP1L4 PRCC AHSA1 RPS2 HSPA1B TUBB2A HK1 NCAPH GEMIN5 BTF3 TPD52 USE1 RPS12 RPL18A NAA30 MYL12B BCAP31 TUBA1B ARFIP2 CKB FAM50A EEF1B2 HSPA2 SPART FBL H2BC14 SF3B3 SSRP1 H1-6 IPO7 MAP1A POTEE OBI1 H4C13 RASAL2 TOMM20 HNRNPK C1orf35 NELFE ECD EIF4A2 YARS1 SCRIB PDLIM1 MYH10 HAT1

Column: mmc6.xlsx-S5a-Unnamed_1
Caption: database (Wishart et al., 2018). We obtained 70 proximal proteins targeted by 248 drugs (**Table S5**)  Table S5. Potential targets and drugs revealed by the SARS-CoV-2 proximity labeling map, related to Figure 7
Genes (70): DPYSL2 SCPEP1 RRBP1 ITGB1 ALDH9A1 NUCB2 SYTL4 PTPN1 P4HA1 CTPS1 CALM1 HMOX2 GAK SMPD4 CSNK1E ROCK1 TFRC PPP3R1 AARS1 GART RIOK1 BCR DHCR7 HMOX1 PEF1 HMGCR CAMLG MARK2 ABCC1 PGAM1 PLPBP SLC6A8 GNAS UQCRH CLASP1 RPL19 RIDA NEK4 PIP4K2B CASP3 MTR SGPL1 CHD1 GGCX VARS1 IARS2 TNIK GJA1 DNMT1 MAP4K4 EGLN1 USP14 IGF2R CTNNB1 HGS FARSA CENPE ATIC ARAF AKT2 SLC12A2 HLCS NDUFS1 NSDHL TGM2 TRIM13 SF3A3 MELK HM13 TK1

Column: mmc5.xlsx-S4b-Unnamed_0
Caption: total of 245 interactors were significantly altered after SARS-CoV-2 infection (Figures 3 and S4A–S4D; **Table S4**)  Table S4. Integration analysis of the proximity labeling map and multi-omics data of SARS-CoV-2, related to Figure 3
Genes (40): BOD1 EIF4ENIF1 RNF40 HLA-A ARHGEF2 GATAD2B LPP MZT2B SPDL1 RRBP1 HMCES CSNK1E SMARCA4 RSRC2 DLGAP5 ZWINT MAGED1 SQSTM1 PLD3 POLR2B MFAP1 ATP6V1F TGM2 SCD SPC25 MTR DPYSL2 SLC3A2 ZFAND6 POLR2A WDR33 MED27 KDM3B FKBP8 DTL LSG1 YEATS2 TJP1 FLYWCH2 ARID3B

Column: mmc5.xlsx-S4d-Unnamed_1
Genes (117): TJP2 GPKOW NUCKS1 FXR1 NUFIP2 TOP2A SMARCA4 CNOT2 FUNDC2 KIF23 SYTL4 DNMT1 WNK1 R3HDM1 SUGT1 CEP131 KTN1 TOR1AIP1 DYNC1LI1 NUP214 CHD7 JMJD1C QSER1 PPP1R2 TMEM131 CCAR2 BOD1L1 YTHDF1 RPRD2 CASC3 TCF20 AMOTL1 YAP1 ROCK1 FKBP5 CLASP2 AKAP1 CAMSAP1 SSR3 BAIAP2 DDX20 PHF3 RALY FIP1L1 CDK12 GJA1 RPAP3 DCLRE1A DENND4C PPIP5K2 HECTD1 BRIP1 CLASP1 VAPB AGFG1 LARP4B CSNK1E WDR62 TTC28 USP15 DDHD1 MGA BCOR MYCBP2 SEC16A TMF1 ARHGEF2 TNIK RREB1 SF3A3 SETD2 ANAPC1 SKA3 SLC4A2 SEC61B DCP1B IGF2R ZNF609 TNS3 PIKFYVE AKAP8 SCML2 GOLGA4 LARP1 UBE2O PPFIA1 GORASP2 DLG1 EIF4ENIF1 ATP13A1 CHAF1A PGRMC2 MECOM TEX2 WBP11 HUWE1 PCM1 TNRC6B DTL CTPS1 GRIPAP1 ADD1 YEATS2 REEP3 MID1 USP1 CDK11B GTF2F1 AARS1 DLGAP5 SQSTM1 CEP170 MDC1 CCP110 ANLN CTNND1 TJP1

Column: mmc5.xlsx-S4e-Unnamed_1
Genes (38): TASOR PPP1R13L TJP1 HUWE1 FKBP15 ICE1 SLC4A2 ANLN NUP214 CCDC88A PLEKHG3 CHD1 ERCC6L VCPIP1 YAP1 GAPVD1 APC KIF4A USP8 RALY MYBL2 CHAF1A MDC1 MPDZ PATJ GORASP2 TMEM230 SEC16A SMG9 EEF1B2 CEP170 NCK1 DYNC1LI1 ZNF687 AKT2 AKAP13 DENND4C TNS3

Column: mmc5.xlsx-S4f-Unnamed_0
Genes (96): ARL6IP5 CUEDC2 TMSB4X PLD3 ZFYVE16 SLCO4A1 SLC6A6 POLR3B VAPB ZWINT HM13 CSTF2 NUB1 RNF213 ZDHHC7 PRPF31 STT3B TFRC CTNNB1 TMX1 CCDC50 SLC12A2 SLC7A5 ABCC1 YIPF3 VANGL1 CLPTM1 CORO7 DNAJA1 UBE2O SEC23IP MMGT1 BCR BIRC6 PTPN1 KLHL9 GPR108 POLR2B PSMD12 GJA1 AKAP1 WRNIP1 STAU1 VAMP4 VAMP8 CTNND1 SRP9 PCM1 VCPIP1 CDC20 PGAM1 DNAJC5 SQSTM1 CLPTM1L TEX264 STT3A HUWE1 REEP5 HMOX2 GORASP2 AARS1 SMPD4 SCD BCOR SLC20A1 SNAP23 DDB1 MTR HGS POLR2A GOSR1 AP2M1 TMEM230 PEX19 ERCC6L ALDH9A1 SPC25 SLC35E1 FKBP15 EIF3M VCL CCP110 KIF23 DYNLL1 BAG2 SLC3A2 IGF2R FLYWCH2 MAGED1 YAP1 SLC4A2 CDC50A NUDT5 NACA CCDC47 EIF3E

Column: mmc3.xlsx-S2b-Unnamed_1
Caption: of the identified proteins contained 1 to 39 biotinylated sites in the original data (**Table S2**)  Table S2. The original identified proteins by LC-MS/MS, the proximal human proteins of SARS-CoV-2, and the number of proximal proteins for each protein of SARS-CoV-2, related to Figure 3
Genes (743): NEBL SCAF8 LSM12 ANKRD28 COG4 TOR1AIP1 TPX2 NEDD1 BZW1 VAMP8 GORASP2 BCCIP TMOD3 RAB29 ATL1 SLC26A6 RALGAPA1 ICE2 SKA3 HMOX1 SPDL1 CHMP1A MON2 NECTIN3 PRPF18 PROSER3 PEF1 MIOS RPGRIP1L CDC5L MAPRE1 ARPIN RNF169 RAB21 NR2C1 ZNF687 PATJ ZNF317 WBP4 CLUH MYCBP2 MYBL2 HELZ MEX3A PALD1 MFAP1 TMX1 PHF5A ITPRIPL1 YLPM1 SETDB1 DCP1B LLGL1 ZNF536 MASTL LARP4B TTLL4 YIPF3 ATXN2L ESPL1 TMF1 STT3B FARP2 VAMP4 PATL1 USP34 TIPRL TMEM209 TNRC6B TEX2 UBXN4 GPRC5C SLC12A2 CCAR2 PDLIM5 FASTKD5 STAU1 SUGP1 BANP DYNC1LI2 PSMC4 P3H4 RAB3GAP2 GAPVD1 EPS15 POLR2A CEP295 DYNC2I1 KTN1 HMGCR TGS1 ZFAND5 UQCRH NUCB2 PIGK DRC9 RPL19 WDR62 SLC20A1 QSER1 NUDT12 NBAS TEX264 TTC13 GNL3 DENND4C ENTR1 LSG1 MED27 CHMP2B N4BP1 CPSF2 MIEF1 P4HA1 USP54 DHX8 YEATS2 MPP1 LARP4 SPA17 ZNF638 SNRNP35 SHC4 PACSIN2 TDRD3 LRPAP1 CALM1 WRNIP1 HERPUD1 LEMD3 TOMM34 DLG1 IFTAP ATP13A1 CUEDC2 NUB1 EIF2S2 NSDHL USP1 SECISBP2 TMED10 ERO1A FBXO5 USP14 RPS21 SLC4A7 RBM4 RBM33 STK4 HYOU1 NPTN CCDC47 GATAD2B ASB6 NUS1 AUNIP TNRC6A HUWE1 ACBD3 MZT2B GPAT3 SAV1 PCM1 PUM1 NUDCD3 DCP1A SMPD4 IARS2 TRAPPC12 DPH7 BAG2 VAT1 ELP4 MOSPD2 TRIM13 TMEM131L NHLRC2 KIF23 MCM10 TCF20 DYNLL1 WDR33 CCP110 ARL6IP5 NUFIP2 ZDBF2 TEX9 RWDD4 SDF4 SRP9 CORO7 CORO1B MIA3 TGM2 CTNND1 STT3A FAM3C RSRC2 CDC37 ATP6V1F AFAP1L1 WDR70 EXOC7 MAP4K4 ATAD1 SYTL2 ATIC RSBN1L SUGT1 COPS8 PPIP5K2 AIF1L SF3A3 CCDC22 COMMD3 POLD3 PHLDB3 DPYSL2 NCAPG CHD6 PPP2R5D DR1 RBM26 PSMD14 PAIP1 CHTOP UBE2J1 KIF14 SRGAP2 DDB1 DNAJA2 MID1 SYNJ2 OS9 SQSTM1 SLC43A1 EDC3 NECAP2 REEP5 C1D MAVS RPAP2 VCPIP1 EDEM3 HEXA ALMS1 WDHD1 UNK RGPD8 MESD TFG YTHDF1 CLGN MCRIP1 RCN1 WLS CTNNBIP1 CDC50A LMF1 WDR59 AP3S1 ARHGAP17 ADD1 TES MPHOSPH9 DNAJC1 ITPR2 ERLEC1 PPFIA1 TANC1 SPC25 SEMA4F GNAS ZNF106 CDT1 XRCC1 STRIP1 MTMR6 NOMO2 ARHGEF18 SGPL1 SPAG7 TACC1 YTHDF3 EIF3G RADX PRRC1 DNMT1 PPP3R1 FARSA ATP7B TJP1 MMGT1 AKAP13 AKAP3 RIOK1 L3MBTL2 ARAF SLC6A15 ZNF609 MANF TMEM131 STXBP3 NES AAAS NVL CSRP2 ARID3B GOLGA4 DGKE HLA-A CTNNB1 TUT7 TOMM5 FXR2 FIP1L1 ARPP19 UBXN8 GGT7 EI24 SSR3 CEP131 TMEM94 CLSPN CEP170 PLEKHG3 ZNF503 PIKFYVE SCAP FLYWCH2 PDZD8 NCK2 BOD1 CHD1 MELK UBAP2 DNAJC5 NAV1 CWC25 GGCX PDZRN3 RBM5 PPHLN1 RALY BIN1 GNL2 ZWINT GNL3L THYN1 NSFL1C PEX5 TNIK PCDH17 WNK1 PPP1R13L VCL JMJD1C CSTF2 APC SLC6A8 VPS13C EMC7 TTC28 PIP4K2B VPS50 DNAJA1 SMARCA4 ZNF451 TTC17 DIAPH1 ARHGEF10 SELENOS CCDC88A YKT6 EIF2B1 BIRC6 ZC3H7A STRIP2 FAM120A CCDC174 KDM3B RRS1 DCUN1D5 MARK2 ZDHHC3 TP53I11 BBS7 MGA HAUS8 DTL MECOM PHF3 GOSR1 C5orf15 TMEM35A LPP GUCY1B1 PPID TMEM9B RBM28 GOLGA5 NEK4 CNOT6L NBR1 ANLN MLF1 PYM1 POLR1B PRKRIP1 GPHRB MADD SMG9 DDX20 PKN3 FRMD4B LMNB2 EFHD2 TIMM44 CSNK1E ANAPC16 VPS4B KIAA1191 ZFP1 SMNDC1 PEX13 BRAP SETD2 ZMYM1 TK1 DHCR7 CLPTM1 ROBO1 AARS1 AGFG1 UBE3C BRIP1 ERBIN PLEKHA5 GTF3C5 ERLIN2 WDR41 TMEM230 PIK3AP1 NEO1 CKAP2 ERICH1 RUSF1 DDX42 NUCKS1 DNAJC16 SPINT2 AMOTL1 UBAP1 MZT2A SEC16A CIP2A POLR2B CHAF1A SRP68 ZFYVE16 MBD3 CEP135 RREB1 MPZL1 CROCC ALG9 WASHC2A ERCC6L ZDHHC7 CLPTM1L USP15 CNOT2 KIRREL1 ROCK1 UBE2O RNF40 SYTL4 TMEM192 GPATCH8 RIDA NFXL1 MDC1 BORCS5 CPSF3 TYW1 ERP44 AIP ESS2 UGGT1 MTMR4 YY1 BCR TRIO FLOT2 CLCC1 CLMN TUT4 FKBP5 FAM193A CDK11B VAPB TBC1D31 GRIPAP1 YAP1 SUN1 TJP2 CDKAL1 DNAJB12 GLE1 TFRC PAPOLG TSC1 ANAPC1 GTF2F1 VIPAS39 TBC1D22A VARS1 PRDX4 AGTPBP1 CLASP1 GPKOW MTR TMEM38B C2CD2L TFIP11 OCIAD1 AKAP8 MAGED1 STBD1 PRPF31 NUDT5 SEC63 SNAP47 YTHDF2 NFRKB JPH1 SF3B2 CWC15 ARFGAP3 KRTCAP2 EIF4ENIF1 CLASP2 USO1 RRBP1 RCAN3 OSBPL8 VRK2 KANK2 ICE1 POLR3B SRPRA ZBTB33 WDR6 SLC4A2 CASC3 RNF213 NUP214 PGRMC2 SNAP23 RCN2 SLC35D1 GOPC CDK12 GTF3C4 PRR11 EGLN1 SCPEP1 GCFC2 MACO1 RNH1 PLPBP SPG11 POLDIP3 LRCH4 ZNF792 REEP3 ICA1 SLCO4A1 HMOX2 NDUFS1 TMTC3 HECTD1 STRAP CAMSAP1 KLHL9 IQCB1 CAMLG SCD NACA NCKAP5L CHERP PTPN1 PSMC5 KNL1 MAML1 PPP6C TMSB4X ARHGEF2 GPATCH11 BAIAP2 MXRA7 TASOR SLC67A2 USP8 GLMN VANGL1 PSMD12 FNDC3A PUM2 NFATC4 PGAM1 VEZT MXRA8 BOD1L1 NDUFAF2 TUBGCP2 SH3BP5L XRN1 UGGT2 CASP3 STAT2 MAGEB2 CHD7 RPAP3 IGF2R N4BP2 NCK1 PES1 ABLIM1 CEMIP2 ANKS1A CEBPZ MPDZ KNTC1 LYSMD3 DICER1 KANK1 TTC4 FKBP15 CKAP4 RACGAP1 ZFAND6 NBN STEAP3 ALDH9A1 SLC27A4 REEP1 ATL2 GART SEC23IP EIF3E GAK AP2M1 ITSN1 CEP350 USP33 DYNC1LI1 GFM1 PLD3 CTPS1 WAPL ZCCHC14 RTN1 KIF4A PLCH1 CDC20 FUNDC2 HCFC1 EIF3L ADAM15 KIN CENPE HMCES ARNT2 CEP290 PPP1R2 TRIP4 TNS3 GPR108 EPB41L5 GLB1 WBP11 EP400 SLC7A5 POLR1A EIF3M ARID1B NDFIP2 ITGB1 AKT2 SCML2 HLCS PDIA4 PRR14L SLC3A2 CCDC50 DLGAP5 HGS SLC35E1 GUSB C1orf52 SLC38A2 RPRD2 ELOA PFDN6 C6orf47 SEM1 ATP6AP1 HM13 MAPRE2 POGLUT3 SAR1A WWOX ABCC1 NCOA4 SLC30A1 CIAPIN1 PEX19 SEC61B RNF149 VAPA DCLRE1A FXR1 SLC6A6 ADCY9 IBTK VPS52 POC5 AKAP1 CORO1C GJA1 TANK SELENOT MCC CCZ1B REEP4 DRG2 CUL4B SCD5 R3HDM1 DDHD1 LARP1 TLE1
